Paper: PMC6414679 (part 2 of 3)
Gene lists read by software from the paper's tables and supplementary files (Rummagene). Names were converted to human gene symbols, whatever the organism studied; row order is not kept.

Column: 41598_2019_40787_MOESM5_ESM.xlsx-A-Column_ID
Caption: down (430) regulated (P ≤ 0.01) across all studies after chronic RE (Suppl. File **5A**)  Suppl. File 5
Genes (2433): A1CF A2M AACS AAMP AASDH ABI2 ABI3BP ABLIM2 ABLIM3 ABT1 ACAA1 ACADSB ACADVL ACBD4 ACE ACER3 ACKR5 ACLY ACP2 ACSL4 ACSL5 ACTR3 ACTRT2 ACVR1C ACVRL1 ACY1 ADA ADA2 ADAM11 ADAM17 ADAM18 ADAM19 ADAM2 ADAM20 ADAMTS12 ADAMTS15 ADAMTS17 ADAMTS18 ADAMTS2 ADAMTS3 ADAMTS6 ADAMTS7 ADAMTSL3 ADAP2 ADAT3 ADCY4 ADCY7 ADCYAP1R1 ADD3 ADGRE5 ADGRF5 ADGRL1 ADGRL2 ADIPOQ ADK ADORA2B ADRA2A AEBP1 AEBP2 AFAP1 AFAP1L2 AGAP2 AGER AGO3 AGO4 AGTRAP AGXT AHCTF1 AHR AIF1L AJUBA AK8 AKAP19 AKAP6 AKR1A1 AKT3 ALDH1B1 ALDH3A1 ALG1 ALG12 ALOX12 ALOX5 ALPK3 AMHR2 AMIGO2 AMOT AMPD2 ANGPT4 ANGPTL2 ANGPTL6 ANKDD1A ANKLE1 ANKRA2 ANKRD29 ANKRD35 ANKRD44 ANKRD50 ANKRD55 ANKRD6 ANLN ANO1 ANO4 ANO8 ANO9 ANTXR1 ANXA1 ANXA5 AOAH AOC3 AP3M1 AP5B1 APLNR APLP2 APOA1 APOA4 APOBEC3G APOC1 APOL3 APOO APP ARAP1 ARAP2 ARAP3 ARB2A ARF3 ARF5 ARFGEF3 ARHGAP1 ARHGAP25 ARHGAP27 ARHGAP31 ARHGDIB ARHGEF15 ARHGEF17 ARHGEF18 ARHGEF2 ARHGEF26 ARHGEF39 ARHGEF4 ARHGEF40 ARID5A ARL15 ARL4C ARMCX2 ARMCX6 ARPC5 ARPC5L ARPP19 ARRB1 ARSB ARSJ ART5 ARTN ASAP1 ASAP2 ASB11 ASB13 ASCC3 ASPN ASPNAT ASTN1 ATAD2 ATE1 ATG3 ATL1 ATL2 ATL3 ATOH7 ATP10D ATP1A1 ATP1B3 ATP2B4 ATP5MC2 ATP5PF ATP6V1G2 ATPAF1 AUH AUP1 AVPR1A B3GALNT1 B3GNT2 BACE1 BACE2 BATF3 BBLN BBOF1 BCAM BCKDHA BCL10 BCL11A BCL6B BCL9L BCR BDH2 BGN BHLHA15 BHLHE22 BID BIN2 BLNK BLTP3B BMF BMP1 BMP5 BMP8A BMPR2 BMX BNIPL BOK BOLA3 BPHL BPIFB6 BPNT1 BRCA2 BRD10 BRF2 BRINP2 BRMS1 BST1 BTBD6 BTBD9 BTG3 BTN1A1 BTN3A1 BTN3A3 BTNL9 C10orf53 C10orf67 C11orf42 C16orf46 C16orf78 C16orf89 C17orf75 C18orf54 C1QTNF4 C1QTNF7 C1orf54 C1orf56 C1orf87 C20orf141 C2CD2 C2CD2L C2orf42 C3orf70 C5AR2 C5orf46 C6orf136 C8B C8G C8orf34 C8orf48 C9orf78 CA14 CA8 CABIN1 CABP4 CABP5 CACNA1I CALCRL CALD1 CALHM6 CALML3 CALML6 CALR CALR3 CAMK2N1 CANX CAPN2 CAPN6 CAPNS2 CAPRIN2 CARD10 CARD16 CARD6 CARS1 CARTPT CASP1 CASP4 CASP8 CASR CAV1 CAV2 CAV3 CAVIN1 CAVIN3 CBL CBLL1 CBR1 CBX4 CCBE1 CCDC102B CCDC107 CCDC125 CCDC146 CCDC149 CCDC174 CCDC70 CCDC71 CCDC80 CCDC92 CCDC97 CCL17 CCL18 CCL23 CCL4 CCM2 CCM2L CCN4 CCNA1 CCNB1 CCNDBP1 CCNE2 CCNJL CCR6 CD109 CD160 CD163L1 CD200 CD24 CD247 CD2AP CD300LG CD33 CD3E CD44 CD48 CD69 CD7 CD72 CD81 CD84 CD93 CD99 CDC37 CDC42BPG CDC42EP1 CDC42SE1 CDC6 CDCA3 CDH11 CDH13 CDH2 CDH22 CDH24 CDH5 CDH6 CDK1 CDK2AP1 CDK5 CDKL5 CDKN2C CEACAM19 CEACAM21 CEBPZ CEMIP CENPA CENPB CENPC CENPE CENPK CEP164 CEP170B CEP41 CEP57L1 CEP70 CERCAM CERS5 CETN1 CFAP119 CFAP184 CFAP20 CFAP298 CFAP45 CFAP53 CFAP61 CFAP68 CFHR2 CFL1 CFTR CHD3 CHDH CHIC2 CHIT1 CHMP2A CHN1 CHODL CHP1 CHPF CHPT1 CHRDL1 CHST11 CHST14 CHST2 CHSY1 CHSY3 CIAO2B CIDEB CILP CKAP4 CKMT2 CLDN10 CLDN18 CLDN5 CLEC11A CLEC14A CLEC1A CLEC1B CLEC2D CLEC4F CLEC7A CLIC1 CLIC2 CLIC4 CLIP2 CLMN CLN8 CLP1 CLPB CLPS CLPTM1L CLSTN1 CLSTN3 CLXN CMIP CMSS1 CMTM2 CMTM3 CMTM6 CMTM7 CNDP2 CNKSR2 CNKSR3 CNOT3 CNPY4 CNTN4 CNTN6 CNTNAP1 CNTNAP4 COBLL1 COL10A1 COL14A1 COL15A1 COL18A1 COL1A1 COL1A2 COL24A1 COL3A1 COL4A1 COL4A2 COL5A1 COL5A2 COL5A3 COL6A1 COL6A2 COL6A3 COL8A1 COLEC11 COLEC12 COLGALT1 COMP COPA COPRS COQ2 COQ3 CORO1B CORO1C COX14 COX15 COX4I2 COX7A2 COXFA4L2 CPA3 CPA4 CPAP CPE CPNE5 CPNE8 CPO CPQ CPSF1 CPSF2 CPTP CPXM1 CREB5 CRHBP CRIP1 CRIP2 CRISP2 CRISPLD1 CRISPLD2 CRYBA2 CRYGC CSE1L CSF2RA CSF2RB CSPG4 CSRNP3 CST3 CT55 CT83 CTAG2 CTAGE1 CTDSP1 CTDSPL CTHRC1 CTIF CTNNBIP1 CTNS CTRB2 CTSK CTSO CTSZ CTTN CTTNBP2NL CXCL10 CXCL11 CXCL12 CXCL16 CXCL5 CXCL8 CXCL9 CXCR4 CXXC4 CYB5D2 CYBC1 CYFIP1 CYGB CYP24A1 CYP2C19 CYP2C9 CYP4B1 CYP4F22 CYP4X1 CYP4Z1 CYP7B1 CYRIB CYTH2 CYTH3 CYYR1 CZIB DAB2 DACH1 DACH2 DAGLA DAOA DAPK1 DBH DBN1 DCAF4 DCAKD DCBLD1 DCBLD2 DCHS1 DCLK1 DCLRE1B DCTN4 DCX DDAH2 DDIAS DDIT4 DDOST DDR2 DDX20 DDX39A DDX52 DDX60 DEAF1 DECR1 DEFB125 DEGS1 DENND1A DENND2A DENND6A DEPDC1B DERA DESI1 DFFA DGKE DGKH DGKQ DHPS DHRS1 DHRS7B DIAPH2 DIMT1 DIO2 DIO3 DIPK1B DIPK2A DKK3 DKK4 DLAT DLC1 DLGAP1 DLGAP4 DLL1 DLL4 DMAC2 DMAP1 DMRTA1 DNAH3 DNAJC11 DNAJC13 DNAJC21 DNAJC6 DNAL4 DNASE1L1 DNASE1L3 DNMT1 DOCK1 DOCK10 DOCK6 DOCK7 DOCK8 DOCK9 DOK6 DPYSL2 DRAM1 DRC10 DRC7 DRD4 DTD2 DTL DTX3 DUSP10 DUSP14 DUSP19 DUSP22 DUSP5 DUT DVL3 DYDC1 DYRK3 E2F8 ECHS1 ECM2 ECT2 EDIL3 EDNRA EDNRB EEF1A1 EEF1AKMT3 EEF1D EEIG2 EFEMP2 EFNA1 EFNB2 EGFL7 EGFR EHD2 EHD3 EHD4 EID2 EIF2AK2 EIF3G EIF3I EIF4EBP1 EIF4EBP2 ELF4 ELK1 ELK3 ELL ELMO1 ELOF1 ELOVL4 ELOVL5 ELOVL7 ELP2 EMB EMCN EMD EML4 EMP1 EMX1 ENOPH1 ENPEP ENPP2 ENTPD1 ENTPD3 ENTPD7 EPAS1 EPB41L1 EPB41L4A EPG5 EPHA3 EPHX1 EPM2AIP1 EPS8 EPS8L1 EPSTI1 ERG ERICH1 ESAM ESCO2 ESM1 ESRP1 ETFDH ETNPPL ETS1 ETV1 ETV6 EVA1A EVI2A EVI2B EXOC8 EXOSC1 EXT1 EXT2 EXTL1 EZR F10 F13B F2R F3 F8 FAAH FABP2 FABP4 FABP5 FADS3 FAHD2A FAM111A FAM124B FAM13C FAM170A FAM171B FAM174A FAM216A FAM229B FAM241A FAM3A FAM3B FAM43A FAM9C FANCA FANCG FAP FAR2 FARP1 FAT1 FAT4 FAXDC2 FBLIM1 FBLN7 FBXL7 FBXO34 FBXW10B FCER1A FCER1G FCHSD2 FCN3 FCRL2 FCRL4 FCSK FECH FEM1C FEN1 FERMT3 FETUB FGD2 FGD5 FGF21 FGF9 FGFBP2 FGL2 FGR FIBIN FKBP11 FKBP9 FLI1 FLNA FLNB FLOT1 FLOT2 FLYWCH1 FMO1 FMO3 FMOD FN1 FNBP1L FNDC1 FNDC4 FNDC9 FOXA3 FOXF2 FOXO3 FOXP1 FOXRED1 FOXS1 FPR3 FRAT2 FREM1 FRMD7 FRMD8 FSCN1 FSD1L FSTL1 FUOM FUT1 FXR1 FYN FZD4 FZD6 G6PC1 G6PC2 GAB2 GABBR1 GABRA1 GABRG3 GADD45A GAL3ST1 GAL3ST4 GALNS GALNT7 GAREM1 GARIN6 GARNL3 GAS2L3 GASK1B GATA3 GBA2 GBP1 GBP3 GCKR GCSAML GDF10 GDF11 GDF5 GDPD1 GDPD3 GDPD5 GEM GFRA2 GFRA4 GGCT GHITM GHRL GIMAP2 GIMAP4 GIMAP6 GIMAP7 GIMAP8 GINS2 GIPR GJA1 GJA4 GJC1 GJD3 GLCCI1 GLI3 GLIPR2 GLIS2 GLS GLT8D2 GLTP GLUD1 GLUL GM2A GMFB GMFG GMNN GMPPA GNA12 GNA14 GNAI1 GNAI2 GNAI3 GNAO1 GNAZ GNB1 GNB3 GNB4 GNB5 GNG11 GNG2 GNGT1 GNGT2 GNPTAB GOLM1 GPATCH3 GPC5 GPC6 GPD2 GPHRB GPIHBP1 GPKOW GPM6B GPR146 GPR15 GPR160 GPR174 GPR176 GPR183 GPR19 GPR32 GPR34 GPR45 GPR55 GPRC5B GPRIN2 GPRIN3 GPS1 GPSM1 GPSM3 GPX8 GRIA1 GRIA2 GRID1 GRIK3 GRIK4 GRIN1 GRIN3A GRM3 GRN GRPR GRSF1 GSR GSTK1 GSTP1 GTF2B GTF2IRD1 GTPBP6 GUCA2B GUCY1A1 GUCY1A2 GUCY1B1 GYS1 GZMH GZMK H1-7 H2AC8 H2BC12 H2BC9 H3C11 HABP4 HACD1 HACE1 HAO1 HAPLN1 HAPLN4 HARBI1 HAS3 HAVCR2 HCFC1R1 HCLS1 HCRT HDAC1 HDAC8 HDGFL3 HDHD5 HECW2 HEPH HES5 HEY1 HEY2 HEYL HHEX HIBCH HIF1A HIP1 HIVEP1 HIVEP2 HLA-F HLX HMCN1 HMGN5 HNMT HNRNPA1 HNRNPA3 HOXB3 HOXC5 HOXD1 HOXD10 HOXD4 HPCAL1 HPS3 HR HRH2 HRK HS1BP3 HS2ST1 HS3ST3A1 HSD11B1 HSD11B1L HSD11B2 HSD17B11 HSD3B7 HSPA12B HSPA14 HSPA1L HSPB2 HSPG2 HTR2C HTR7 HTRA1 HUS1B HYAL2 HYPK IARS2 ICAM2 ID2 ID3 IDNK IER5L IFI16 IFI27 IFI27L1 IFI6 IFIT2 IFIT3 IFIT5 IFITM2 IFITM3 IFNA10 IFNA4 IFT25 IFT52 IFTAP IGBP1 IGF1 IGF2BP1 IGFBP3 IGFBP4 IGFBP7 IGHMBP2 IGSF3 IGSF6 IKBIP IKBKE IL16 IL17RA IL17RD IL18BP IL18R1 IL19 IL1R2 IL21 IL33 IL36A IL36R IL36RN IL37 IMMT IMP3 IMPDH1 IMPDH2 INAVA INO80C INPP5D INPP5E INPP5F INS INSIG1 INTS4 INTS6 INTS9 IPO4 IQCF2 IQGAP1 IQSEC1 IQSEC2 IRAG1 IRAK4 IRF8 ISCA1 ISLR2 ISOC1 ITGA10 ITGA4 ITGA6 ITGAE ITGAV ITGAX ITGB4 ITGB5 ITGB8 ITIH1 ITIH4 ITIH5 ITK ITM2A ITPR1 ITPRID2 JADE3 JAG1 JAGN1 JAM2 JAM3 JOSD1 JUN KANK2 KANK4 KAT5 KAT7 KATNBL1 KAZALD1 KBTBD4 KCNE4 KCNH3 KCNIP3 KCNIP4 KCNJ15 KCNJ8 KCNK7 KCNMB4 KCNV1 KCTD10 KCTD12 KCTD15 KCTD21 KCTD3 KDELR1 KDELR3 KDM5B KDR KGD4 KIAA1191 KIF19 KIF20A KIF27 KIF3B KIF3C KIFC3 KIRREL1 KIT KITLG KL KLC3 KLF17 KLF7 KLF9 KLHDC8A KLHL17 KLHL18 KLHL2 KLHL42 KLHL5 KLK5 KLRF1 KRT15 KRT6A KRTAP19-1 KRTAP9-3 L3MBTL1 LAGE3 LAIR2 LAMA4 LAMB1 LAMB3 LAMC1 LAMP2 LANCL1 LAPTM5 LARP6 LASP1 LBH LCP2 LDAF1 LDB2 LECT2 LEF1 LENEP LENG1 LEPROTL1 LFNG LGALS3 LGALS3BP LHFPL2 LHFPL6 LHX2 LHX3 LHX6 LIM2 LIMA1 LIN37 LIN54 LIN7A LIPA LIPI LMLN LMOD1 LMX1A LOX LOXL1 LOXL2 LOXL3 LPAR2 LPAR4 LPAR5 LPAR6 LPCAT3 LPCAT4 LPIN2 LRCH2 LRCH3 LRP12 LRRC17 LRRC31 LRRC4C LSAMP LSP1 LTB4R LTBP2 LUM LURAP1L LXN LY6D LY86 LY96 LYN LYPD4 LYPLA1 LZTS1 MAB21L3 MAEA MAGEB1 MAGEB3 MAK MAL MAL2 MALL MAML1 MAML2 MAML3 MAN1C1 MAN2B1 MANF MANSC1 MAP2 MAP3K11 MAP3K5 MAP4K4 MAPK12 MAPK4 MAPRE3 MARCKS MARCKSL1 MAST4 MATK MBD2 MBLAC1 MBNL3 MBOAT2 MBP MCAM MCF2L2 MCM9 MCPH1 MCTP1 MDGA1 MDH2 ME2 MECOM MEGF8 MEIS3 MEOX1 MEOX2 MERTK MEST METAP1 METTL8 MFNG MFSD1 MFSD6 MGAT3 MGAT4B MGAT5B MGLL MGP MICAL1 MICAL2 MICALL1 MID2 MIER2 MIF MIMS2 MINDY3 MIPEP MIS18BP1 MLF2 MLKL MLLT11 MME MMP10 MMP11 MMP13 MMP2 MMP26 MMP7 MMRN2 MMS19 MOB4 MOCS2 MPP1 MPZL1 MRC2 MREG MRGPRX3 MRO MROH9 MRPL12 MRPL41 MRPL44 MRPS14 MRPS16 MRPS5 MS4A14 MS4A6A MS4A6E MSC MSH4 MSMB MSN MSR1 MT4 MTCL1 MTIF2 MTMR11 MTMR2 MTO1 MUSK MX1 MXRA5 MXRA8 MYADM MYCL MYCN MYCT1 MYD88 MYEF2 MYH10 MYH4 MYH9 MYL6 MYLK2 MYO1B MYO1D MYOF MYPN MYT1 N4BP1 NAA10 NAB1 NAB2 NACA2 NAP1L3 NAP1L4 NARS1 NAT1 NAT10 NAV1 NBL1 NCAPH NCF4 NCKAP1L NCOA7 NDC1 NDC80 NDEL1 NDNF NDP NDUFAF5 NDUFB2 NDUFB8 NDUFS2 NEBL NECAP2 NEDD9 NEK3 NES NETO2 NEUROD6 NF1 NFASC NFATC3 NFKBIA NFS1 NFX1 NGF NIBAN2 NID1 NID2 NINJ2 NIPAL3 NIPSNAP3A NKX3-1 NKX6-1 NLGN2 NLGN4Y NLK NLRC5 NMI NMRK2 NMT1 NNMT NNT NOD1 NOD2 NOL4L NOLC1 NOSTRIN NOTCH3 NOTCH4 NOX5 NPAS3 NPC1L1 NPFF NPNT NPTX1 NPTX2 NPY1R NQO1 NR0B1 NR1I3 NR2E3 NR2F2 NR5A2 NRN1 NRP1 NRP2 NRROS NRSN1 NRTN NSUN3 NSUN5 NT5C NTAN1 NTN4 NUDC NUDT14 NUDT15 NUDT16 NUMB NUP205 OAS2 OCIAD2 ODAD1 ODF2 OFD1 OGN OLFM4 OLFML1 OLFML2A OLFML2B OLFML3 OLIG3 OMD OPCML OPN3 OPRM1 OR10H2 OR10H3 OR2B6 OR2F1 OR2W1 OR3A3 OR4D2 OR51E1 OR5V1 ORAI2 OS9 OSBP OSBPL10 OSER1 OSTC OTP P2RX2 P2RY8 P4HTM PABIR2 PABPC1 PABPC3 PACS1 PAF1 PAFAH1B2 PAG1 PAGE1 PAGE5 PAGR1 PAK6 PALB2 PALD1 PAMR1 PAN3 PANX2 PAPOLB PAPSS1 PAQR8 PARP16 PARP4 PARVA PAWR PBX1 PCCA PCDH12 PCDH18 PCDH19 PCDH7 PCDH8 PCDHB1 PCDHB15 PCDHB7 PCDHB9 PCGF2 PCGF3 PCOLCE PCSK1N PCSK5 PDCD4 PDE10A PDE1A PDE1B PDE2A PDE4D PDE6D PDGFRB PDHA1 PDHB PDHX PDZD11 PEA15 PEBP4 PEG3 PEX16 PFDN5 PFKP PGAM1 PGBD4 PGLS PGM2 PHACTR1 PHACTR4 PHC2 PHEX PHF14 PHF20 PHF21A PHF5A PHLDA1 PHLDA2 PIAS1 PIGB PIGO PIGT PIGX PIH1D1 PIH1D2 PIK3AP1 PIK3CG PIP5K1C PIPOX PIR PITHD1 PITPNA PITPNC1 PITPNM1 PIWIL4 PKD1L1 PKD2 PKDCC PKHD1 PKIB PKIG PKP1 PLA2G12A PLAUR PLCB4 PLCD1 PLCG2 PLCXD1 PLCZ1 PLD1 PLD2 PLD4 PLD5 PLEKHG1 PLEKHO2 PLEKHS1 PLK2 PLOD1 PLOD2 PLOD3 PLP1 PLPP1 PLPPR1 PLPPR3 PLPPR4 PLS3 PLXDC1 PLXNA2 PLXND1 PMAIP1 PMEPA1 PMFBP1 PMP22 PMPCB PNISR PNMT PNN PNP PODXL POFUT1 POFUT4 POGLUT1 POGLUT2 POLDIP2 POLR2C POLR2F POLR3B POLR3D POM121L12 PON2 POSTN POU2F3 POU3F1 POU3F2 POU6F2 PPEF1 PPFIBP1 PPIB PPIF PPIP5K1 PPIP5K2 PPM1F PPP1R14D PPP1R16B PPP1R2 PPP1R35 PPP1R8 PPP4R1 PPP4R4 PPP6C PPP6R1 PPT1 PQBP1 PRCP PRDM1 PRDM10 PRELID2 PRELP PREX2 PRF1 PRICKLE1 PRICKLE2 PRKACB PRKCG PRKD1 PRKX PRM3 PRMT2 PRMT5 PRMT6 PRND PROCA1 PROS1 PRPF40B PRPF6 PRPS1 PRPS2 PRR15L PRR30 PRR5L PRRG3 PRSS12 PRSS16 PRSS21 PRSS23 PRTFDC1 PRUNE2 PRXL2B PSD3 PSG6 PSG9 PSMA8 PSMB8 PSMB9 PSMC3 PSMC5 PSORS1C1 PTDSS1 PTDSS2 PTEN PTGDS PTGES2 PTGFRN PTGR1 PTH2R PTK2 PTK7 PTMS PTN PTPN12 PTPN13 PTPRB PTPRC PTPRD PTPRE PTPRH PTPRM PTPRN2 PTPRR PTTG1IP PUM2 PURB PXYLP1 PYCR1 PYGB QPRT R3HCC1L RAB13 RAB25 RAB26 RAB27A RAB29 RAB31 RAB32 RAB5C RAB6B RAB8B RABGAP1L RABGEF1 RABIF RAD51B RAI1 RAI14 RAI2 RALB RALGPS1 RAP1GAP2 RAP1GDS1 RAP2A RAP2B RAPGEF6 RAPSN RASA1 RASGEF1C RASGRF2 RASIP1 RASL11A RASSF2 RASSF4 RASSF6 RBBP5 RBBP8 RBBP9 RBKS RBM47 RBMS1 RBMS2 RBMS3 RBP1 RBP7 RBPMS RBPMS2 RCBTB1 RCBTB2 RCN1 RCVRN RDH11 RECK RECQL5 RETNLB RETREG2 RFLNB RFPL1 RFTN2 RFXAP RGL1 RGL2 RGS4 RGS5 RHBDD3 RHBDL2 RHOBTB2 RHOC RHOF RHOG RHOJ RIMBP2 RIMKLB RIN2 RIPK2 RIPOR1 RMDN1 RMND5A RNF10 RNF113A RNF125 RNF13 RNF130 RNF133 RNF135 RNF168 RNF19B RNF24 RNF4 RNF44 RNH1 ROBO4 ROGDI RP2 RPL3 RPL3L RPP38 RPRM RPS19 RPS5 RPS6KA1 RPS6KA2 RPS6KB1 RPS6KC1 RPTOR RPUSD1 RPUSD4 RRBP1 RRM2 RSBN1 RSPO3 RSU1 RTKN2 RTL3 RTN1 RTP1 RUBCNL RUFY3 RUSC1 S100A10 S100A13 S100A16 S100A4 S100A6 S1PR1 SACK1D SALL1 SALL2 SAMD12 SAMD3 SAMD5 SAMD9 SAMSN1 SASH1 SASS6 SAXO6 SCGB3A1 SCML4 SCN11A SCN4B SCRIB SCT SCYL2 SDC1 SDR42E1 SDS SEC14L3 SEC24D SECISBP2 SEL1L3 SELENOH SELENOK SELENON SELENOT SEMA3G SENP3 SERINC5 SERPINB4 SERPINB7 SERPINB9 SERPINH1 SESN3 SEZ6 SFRP2 SFRP4 SFT2D2 SGCA SGCE SGCZ SGTB SH2B1 SH2B3 SH2D3C SH2D4A SH3BGRL SH3BGRL2 SH3BP4 SH3D19 SH3KBP1 SH3PXD2B SHC1 SHE SHFL SHISA5 SHOC1 SHROOM3 SHTN1 SIDT1 SIGIRR SIGLEC1 SIGLEC11 SIKE1 SIL1 SIN3B SINHCAF SIPA1L2 SIRT3 SKA2 SLAMF7 SLC10A2 SLC12A6 SLC13A3 SLC15A1 SLC16A14 SLC16A2 SLC17A5 SLC1A3 SLC1A7 SLC22A4 SLC25A12 SLC25A15 SLC25A19 SLC25A35 SLC25A38 SLC25A43 SLC25A47 SLC25A5 SLC26A8 SLC27A3 SLC2A10 SLC32A1 SLC35B1 SLC35G1 SLC36A1 SLC38A11 SLC39A10 SLC39A13 SLC39A14 SLC40A1 SLC41A2 SLC43A3 SLC4A7 SLC5A2 SLC5A9 SLC68A1 SLC6A1 SLC6A12 SLC6A19 SLC71A2 SLC75A1 SLC7A1 SLC7A2 SLC8A1 SLC9A6 SLC9A9 SLCO2B1 SLCO3A1 SLFN12 SLITRK6 SLPI SMAD1 SMAD6 SMAD9 SMAGP SMAP2 SMARCE1 SMOC2 SMR3A SMS SMURF2 SNAI2 SNAPC5 SNCAIP SNF8 SNRNP35 SNX14 SNX2 SNX21 SNX5 SNX6 SNX7 SNX8 SOCS1 SOCS2 SOSTDC1 SOX11 SOX12 SOX14 SOX17 SOX4 SOX7 SOX8 SP100 SP140L SP2 SP4 SPAG1 SPARC SPARCL1 SPAST SPATA13 SPATA31E1 SPCS2 SPEF1 SPICE1 SPIN1 SPIN4 SPMIP6 SPRED1 SPRING1 SPRR1B SPRY3 SPTAN1 SPTBN1 SPTLC2 SRD5A1 SRD5A3 SRGAP1 SRGAP2 SRGN SRM SRPX SRR SRY SS18 SS18L1 SSMEM1 SSX2IP ST6GAL1 ST8SIA1 ST8SIA4 STAB1 STAMBPL1 STARD4 STARD5 STARD8 STAT5B STAT6 STAU2 STC1 STEAP4 STING1 STK10 STK17B STK38L STK39 STOM STOML1 STON2 STOX2 STRN STS STX2 STX3 STXBP4 STYK1 SUCLA2 SUCO SULF2 SUN1 SURF6 SUSD4 SUV39H2 SV2B SYBU SYCP2 SYDE1 SYF2 SYN3 SYNDIG1 SYS1 SYT11 SYT17 SYT7 SYT8 SYT9 SYTL1 SZT2 TAF1 TAF10 TAF12 TAF1A TAFA2 TAGAP TAGLN2 TANC1 TAPBP TAS1R2 TAS2R41 TASOR TATDN2 TBC1D15 TBC1D25 TBC1D2B TBC1D8B TBC1D9 TBCCD1 TBKBP1 TBL1Y TBX15 TBX2 TBX4 TBXAS1 TCAF1 TCEAL4 TCEAL7 TCEAL8 TCF4 TCF7L1 TCHP TCIM TCTA TCTN2 TDRD1 TDRD10 TDRP TEK TENM1 TERT TES TET2 TEX14 TFAP2B TFAP2C TFAP2E TFF3 TFPI2 TGFB1I1 TGFB2 TGFB3 TGFBR2 TGM1 TGM2 TGM3 THAP3 THAP4 THBS4 THNSL1 THY1 TIAM1 TIE1 TIMM17A TIMM50 TIMP1 TIMP2 TIPE1 TIPE2 TJP1 TK1 TLCD3A TLNRD1 TLR4 TLR5 TLR6 TLR7 TLR8 TM2D3 TM4SF1 TM4SF18 TMBIM6 TMC8 TMCC2 TMED3 TMEFF2 TMEM101 TMEM117 TMEM119 TMEM123 TMEM127 TMEM130 TMEM144 TMEM14A TMEM14C TMEM163 TMEM169 TMEM174 TMEM178A TMEM18 TMEM184B TMEM185A TMEM198 TMEM205 TMEM243 TMEM263 TMEM45A TMEM45B TMEM51 TMEM59 TMEM61 TMEM69 TMEM74B TMEM87B TMEM88 TMEM98 TMOD3 TMSB10 TMT1B TMTC2 TMUB2 TNC TNFAIP1 TNFAIP3 TNFAIP6 TNFAIP8 TNFRSF10A TNFRSF10B TNFRSF10D TNFRSF11A TNFRSF14 TNFRSF19 TNFRSF21 TNFRSF9 TNFSF10 TNFSF4 TNKS TOB2 TOMM40L TOP1MT TOP2A TOR1A TOR1AIP2 TP53 TP53I13 TP53I3 TP53INP2 TPBG TPD52L3 TPGS1 TPGS2 TPK1 TPP1 TPST1 TRAF3IP3 TRAF5 TRAK1 TRAK2 TRAM1L1 TRAM2 TREML1 TREML2 TRERF1 TRIB2 TRIB3 TRIL TRIM11 TRIM2 TRIM5 TRIM50 TRIM59 TRIM69 TRIM8 TRMT112 TRMT1L TRPC3 TRPC7 TRPS1 TRPT1 TRPV2 TSC22D3 TSHZ2 TSHZ3 TSPAN12 TSPAN13 TSPAN15 TSPAN18 TSPAN2 TSPAN4 TSPAN8 TSPO TTC7B TTC8 TTF2 TTL TTLL12 TTYH3 TUBA1A TUBB6 TUFM TUSC3 TWIST1 TWSG1 TYROBP TYSND1 UAP1L1 UBE2D2 UBE2K UBE2L6 UBFD1 UBP1 UBTD2 UBTF UBXN1 UCMA UEVLD UGT2B4 UNC13D UNC5B UNG UQCRQ URM1 USF2 USO1 USP44 USP54 UTRN VAC14 VAMP1 VAMP7 VANGL1 VASH2 VASP VGLL3 VIM VKORC1 VLDLR VOPP1 VPS41 VTCN1 VWC2 VWF WARS1 WAS WASF1 WASF2 WBP2 WDR12 WDR49 WDR54 WDR77 WFDC5 WIPF1 WNK2 WRN WSB2 WWC3 WWTR1 XAB2 XAF1 XDH XKR6 XKR8 XPO6 XPOT XXYLT1 YEATS2 YES1 YIPF2 YPEL1 YPEL4 YWHAQ ZACN ZBED5 ZBTB11 ZBTB16 ZBTB25 ZBTB3 ZBTB46 ZBTB47 ZBTB48 ZC2HC1A ZC3H6 ZC3HAV1 ZC3HAV1L ZCCHC12 ZDHHC19 ZDHHC20 ZDHHC23 ZEB2 ZER1 ZFHX2 ZFHX4 ZFP30 ZFP36L1 ZFP69 ZFP69B ZIC5 ZKSCAN5 ZMIZ1 ZNF100 ZNF101 ZNF107 ZNF134 ZNF165 ZNF185 ZNF215 ZNF230 ZNF233 ZNF24 ZNF250 ZNF264 ZNF274 ZNF286A ZNF320 ZNF324 ZNF329 ZNF337 ZNF33B ZNF354A ZNF365 ZNF366 ZNF382 ZNF385D ZNF404 ZNF414 ZNF426 ZNF438 ZNF444 ZNF467 ZNF480 ZNF497 ZNF503 ZNF517 ZNF521 ZNF528 ZNF544 ZNF579 ZNF580 ZNF585B ZNF599 ZNF608 ZNF609 ZNF613 ZNF621 ZNF624 ZNF671 ZNF7 ZNF704 ZNF76 ZNF8 ZNF804B ZNF83 ZNHIT3 ZNRD2 ZNRF2 ZPLD1 ZWINT

Column: 41598_2019_40787_MOESM5_ESM.xlsx-B-Gene_Symbol; 41598_2019_40787_MOESM5_ESM.xlsx-C-Gene_Symbol
Caption: down (430) regulated (P ≤ 0.01) across all studies after chronic RE (Suppl. File **5A**)  Suppl. File 5
Genes (590): A1CF AACS ABI2 ACAA1 ACLY ACSL5 ADA ADA2 ADAM17 ADAM19 ADAM2 ADAMTS17 ADAMTS18 ADAMTS2 ADAMTS3 ADAMTS6 ADCY4 ADGRF5 ADGRL2 AGAP2 AHR ALG1 ALOX5 AMPD2 ANGPT4 ANGPTL6 ANKRD29 ANKRD6 ANO1 ANO4 ARF5 ARHGAP25 ARHGAP27 ARHGDIB ARHGEF17 ARHGEF18 ARHGEF2 ARHGEF4 ARL15 ARPC5L ARSB ASAP2 ASPNAT ASTN1 ATAD2 ATP10D ATP1A1 AUH B3GNT2 BACE2 BCL6B BCR BHLHA15 BIN2 BLNK BLTP3B BST1 C16orf46 C2CD2L C8B C8orf34 C8orf48 CALD1 CAPN2 CAPRIN2 CASP4 CASP8 CAVIN1 CAVIN3 CCBE1 CCDC80 CCL4 CCM2 CCM2L CCN4 CCNA1 CCNB1 CD247 CD3E CDCA3 CDH11 CDH13 CDH2 CDH5 CDK1 CDK2AP1 CENPA CEP57L1 CERCAM CFAP20 CFTR CHD3 CHIT1 CHN1 CHODL CHRDL1 CHST11 CHST2 CIDEB CILP CKAP4 CLEC2D CLEC7A CLIC1 CLN8 CLPTM1L CLSTN1 CLSTN3 CMIP CNKSR2 CNOT3 CNPY4 CNTN4 COBLL1 COL14A1 COL1A2 COL4A2 COL5A1 COL6A1 COL6A2 COLEC11 COLEC12 COPRS CPE CPQ CPSF2 CREB5 CRISP2 CRISPLD2 CSRNP3 CTAGE1 CTNNBIP1 CTTN CTTNBP2NL CXCL8 CYFIP1 CYGB CYP7B1 CYTH3 DACH1 DCHS1 DCLK1 DDR2 DDX60 DEAF1 DGKH DGKQ DIO2 DIPK2A DKK3 DLAT DNAH3 DNAJC11 DNAJC13 DOCK1 DOCK8 DOCK9 DPYSL2 DRAM1 DTD2 DUSP10 DUSP19 DUSP22 ECT2 EDIL3 EEF1A1 EGFL7 EID2 EIF2AK2 ELMO1 EMB EML4 EMP1 ENPP2 ENTPD7 EPB41L4A EPHX1 EPS8 EPS8L1 ERG ERICH1 ETV1 ETV6 EXT1 EXT2 EXTL1 EZR F8 FABP2 FAM111A FAM124B FAM174A FANCG FAP FAR2 FAT1 FAT4 FBLN7 FBXL7 FCHSD2 FERMT3 FGFBP2 FLNB FLOT1 FLYWCH1 FMO1 FN1 FOXP1 FRAT2 FSCN1 FSD1L FUOM GAB2 GABBR1 GABRG3 GALNT7 GARIN6 GAS2L3 GASK1B GDF10 GDPD3 GFRA2 GLS GLT8D2 GNA12 GNAO1 GNPTAB GPM6B GPR146 GPR160 GPR176 GPRIN2 GPSM3 GRIA1 GRID1 GRM3 GUCY1A1 GZMH H3C11 HABP4 HACE1 HECW2 HMCN1 HOXC5 HOXD10 HOXD4 HPCAL1 HS2ST1 HSD11B1L HSD17B11 HSPB2 HSPG2 IARS2 IDNK IER5L IFI27 IFI27L1 IFT25 IGFBP7 IGSF3 IKBIP IL16 IL19 INAVA INPP5E INTS6 IQSEC1 IRAG1 IRAK4 ITGA6 ITGAE ITGAX ITPR1 JADE3 JAM3 KANK2 KATNBL1 KCNIP4 KCNJ15 KIF19 KIFC3 KIRREL1 KL KLHDC8A LARP6 LBH LEF1 LHFPL6 LHX2 LHX6 LIM2 LIMA1 LIN54 LIPA LMX1A LOX LOXL2 LPCAT3 LRRC4C LTBP2 LURAP1L LY86 LYN MAEA MALL MAML3 MAP3K5 MAP4K4 MAST4 MCAM MCF2L2 MCTP1 MDH2 MECOM MEST METAP1 METTL8 MGLL MICALL1 MIER2 MME MPP1 MPZL1 MRC2 MRPS16 MS4A6A MSC MTMR11 MXRA5 MYCN MYH10 MYH9 MYO1B MYO1D MYOF NAB1 NAT1 NAV1 NCOA7 NEBL NFASC NIBAN2 NOD2 NOL4L NOSTRIN NPAS3 NPY1R NQO1 NRN1 NUDT15 ODF2 OLFML1 OLFML2A OPCML OR51E1 OSBPL10 PABIR2 PAK6 PALD1 PAPOLB PAPSS1 PAQR8 PARP4 PCDH18 PDCD4 PDE2A PDHB PDHX PEG3 PFKP PGBD4 PHACTR1 PHACTR4 PHC2 PITPNC1 PKD1L1 PKIB PKIG PKP1 PLAUR PLCB4 PLCD1 PLCG2 PLD1 PLEKHO2 PLK2 PLOD2 PLP1 PLXNA2 POLDIP2 POM121L12 POU2F3 PPFIBP1 PPIP5K2 PPP4R1 PPP4R4 PPT1 PRDM1 PRELP PRICKLE2 PROCA1 PRR5L PRSS23 PSD3 PSMB9 PSORS1C1 PTH2R PTK2 PTMS PTPRD PTPRE PTPRM PTPRN2 PTPRR RAB27A RAB6B RAB8B RABGAP1L RABGEF1 RAD51B RAI1 RAI14 RAP1GAP2 RAP2A RASA1 RASSF4 RBMS1 RBPMS RCBTB2 RETREG2 RFTN2 RGL1 RHOC RHOG RMDN1 RNF133 ROBO4 RPRM RPS6KA2 RPTOR RPUSD1 RRBP1 RRM2 RSPO3 RTN1 RUBCNL RUFY3 SACK1D SALL2 SAMD5 SAMSN1 SASH1 SAXO6 SCML4 SCN11A SEL1L3 SERINC5 SERPINH1 SGTB SH2D3C SH3BP4 SH3KBP1 SHISA5 SIGLEC11 SIN3B SLC22A4 SLC25A19 SLC25A35 SLC27A3 SLC36A1 SLC39A10 SLC4A7 SLC6A1 SLC6A12 SLC7A1 SLC9A9 SLCO3A1 SMAD9 SMOC2 SMURF2 SNCAIP SNX7 SOSTDC1 SPARC SPAST SPRED1 SPTBN1 SRD5A3 SRGAP1 SRGN SS18L1 SSX2IP ST8SIA1 STAMBPL1 STARD8 STC1 STK38L STK39 STOML1 STX2 SUCO SULF2 SV2B SYBU SYN3 SYT7 TAGAP TANC1 TAPBP TASOR TBC1D15 TBC1D2B TBKBP1 TBXAS1 TCEAL4 TCF4 TCF7L1 TDRD1 TENM1 TES TET2 TGFB3 TGFBR2 THAP4 THBS4 TIAM1 TIPE1 TJP1 TMCC2 TMEM263 TMT1B TMTC2 TNFAIP3 TNFRSF21 TOP1MT TPBG TPGS1 TPK1 TPST1 TRAK1 TRAM1L1 TRPS1 TSHZ2 TSHZ3 TSPAN18 TTC7B TTF2 TTL TUSC3 TYROBP TYSND1 UBE2D2 UBE2L6 UBP1 UEVLD UNG VAMP1 VANGL1 VASH2 VIM VOPP1 VWC2 VWF WIPF1 WWC3 WWTR1 XAF1 XDH XKR6 XPO6 XXYLT1 YEATS2 YES1 YPEL4 YWHAQ ZBTB25 ZC3HAV1 ZMIZ1 ZNF230 ZNF250 ZNF365 ZNF444 ZNF503 ZNF521 ZNF544 ZNF585B ZNF599 ZNF624 ZNF704 ZNF83

Column: 41598_2019_40787_MOESM5_ESM.xlsx-D-Gene_Symbol; 41598_2019_40787_MOESM5_ESM.xlsx-E-Gene_Symbol
Caption: down (430) regulated (P ≤ 0.01) across all studies after chronic RE (Suppl. File **5A**)  Suppl. File 5
Genes (98): AAMP ABLIM2 BCL11A BRMS1 CACNA1I CCNDBP1 CEACAM21 CHMP2A CIAO2B CLP1 CMSS1 COL10A1 CPSF1 CYP4F22 DBH DCTN4 DDOST DIAPH2 DLGAP4 DNASE1L1 DRD4 EIF3G ELL ELOVL7 EPG5 FEN1 FXR1 GLUL GPS1 GRIA2 HIVEP2 HSPA1L HTR2C IGBP1 IL36R INS KAT7 KLF9 LRCH3 LY6D MAPK12 MBP MEIS3 MICAL1 MICAL2 MOB4 MYLK2 MYPN NAP1L4 NDEL1 NKX6-1 NMT1 NT5C PBX1 PCDH8 PDE4D PEBP4 PHF20 PHF21A PHF5A PMP22 POLR2F POLR3D PPP1R8 PQBP1 PTDSS2 RAPGEF6 RASGEF1C RIMBP2 RNH1 SCGB3A1 SEC14L3 SERPINB4 SHOC1 SIL1 SLC1A3 SLC32A1 SLC5A2 SLC9A6 SNX5 SNX8 SOX14 SPATA31E1 SPCS2 SZT2 TAF10 TAF12 TAFA2 TGM3 TMEM101 TMEM18 VAC14 ZBTB16 ZBTB48 ZC3H6 ZFHX4 ZNF134 ZNF7

Column: 41598_2019_40787_MOESM7_ESM.xlsx-A-Gene_Symbol
Caption: than 1 CpG site modification. From these 53 genes, 49 were upregulated (Suppl. File **7A**)  Suppl. File 7
Genes (49): ADCY4 BCR BID CASP8 CAV1 CAV2 CCNA1 COL4A1 COL4A2 CTTN CXCL8 EDNRB ELK1 EPAS1 ETS1 EZR FLNB FN1 GLI3 GNA12 GNAI1 GNAI2 GNAI3 HDAC1 HIF1A HOXD10 HSPB2 HSPG2 ITGA6 ITGB5 ITPR1 KDR KIT KITLG LAMA4 LEF1 MECOM PDCD4 PLAUR PLCB4 PLCG2 PLD1 PRKCG PTK2 TCF7L1 TGFB3 TGFBR2 TIAM1 TRAF5

Column: 41598_2019_40787_MOESM7_ESM.xlsx-B-Gene_Symbol
Caption: than 1 CpG site modification. From these 53 genes, 49 were upregulated (Suppl. File **7A**)  Suppl. File 7
Genes (28): ADCY4 BCR CASP8 CCNA1 COL4A2 CTTN CXCL8 EZR FLNB FN1 GNA12 HOXD10 HSPB2 HSPG2 ITGA6 ITPR1 LEF1 MECOM PDCD4 PLAUR PLCB4 PLCG2 PLD1 PTK2 TCF7L1 TGFB3 TGFBR2 TIAM1

Column: 41598_2019_40787_MOESM7_ESM.xlsx-C-Gene_Symbol
Caption: than 1 CpG site modification. From these 53 genes, 49 were upregulated (Suppl. File **7A**)  Suppl. File 7
Genes (27): ADCY4 BCR CASP8 CCNA1 COL4A2 CTTN CXCL8 EZR FLNB FN1 GNA12 HOXD10 HSPG2 ITGA6 ITPR1 LEF1 MECOM PDCD4 PLAUR PLCB4 PLCG2 PLD1 PTK2 TCF7L1 TGFB3 TGFBR2 TIAM1

Column: 41598_2019_40787_MOESM6_ESM.xlsx-C-Gene_Symbol
Caption: identified 7 pathways that were shared across both types of genome-wide analyses (Suppl. File **6A,B**)  Suppl. File 6
Genes (47): AKT3 CAPN2 CAV1 CAV2 CAV3 COL1A1 COL1A2 COL4A1 COL4A2 COL6A1 COL6A2 COL6A3 COMP DOCK1 EGFR ELK1 FLNA FLNB FN1 FYN IGF1 ITGA10 ITGA4 ITGA6 ITGAV ITGB4 ITGB5 ITGB8 JUN KDR LAMA4 LAMB1 LAMB3 LAMC1 MYLK2 PAK6 PARVA PDGFRB PIP5K1C PRKCG PTEN PTK2 SHC1 THBS4 TNC VASP VWF

Column: 41598_2019_40787_MOESM6_ESM.xlsx-D-Gene_Symbol
Caption: identified 7 pathways that were shared across both types of genome-wide analyses (Suppl. File **6A,B**)  Suppl. File 6
Genes (108): ACTG1 ACTN1 ACTN4 ARHGAP35 BCAR1 BCL2 BIRC2 CAPN2 CAV1 CAV2 CCND1 CCND3 CDC42 CHAD COL1A2 COL2A1 COL4A1 COL4A2 COL4A4 COL4A5 COL6A1 COL6A2 COL6A3 COL6A6 COL9A3 DIAPH1 DOCK1 EGF EGFR ELK1 ERBB2 FLNB FLT1 FLT4 FN1 GSK3B ITGA1 ITGA3 ITGA5 ITGA6 ITGA7 ITGA8 ITGA9 ITGB5 ITGB7 KDR LAMA1 LAMA3 LAMA4 LAMA5 LAMC3 MAP2K1 MAPK10 MAPK9 MYL12B MYL7 MYLK MYLK2 MYLK3 MYLK4 PAK2 PAK3 PAK4 PAK5 PAK6 PARVA PARVB PDGFA PDGFB PDGFC PDGFD PIK3R1 PIK3R2 PIK3R3 PPP1R12A PPP1R12B PPP1R12C PRKCA PRKCB PRKCG PTK2 PXN RAC1 RAF1 RAP1A RAP1B RAPGEF1 RASGRF1 ROCK2 SHC2 SHC4 SOS1 SPP1 SRC THBS1 THBS2 THBS4 TLN2 TNR TNXB VASP VAV2 VAV3 VCL VEGFA VWF XIAP ZYX

Column: 41598_2019_40787_MOESM6_ESM.xlsx-E-Gene_Symbol
Caption: identified 7 pathways that were shared across both types of genome-wide analyses (Suppl. File **6A,B**)  Suppl. File 6
Genes (28): ADCY4 ADCY7 ADCYAP1R1 CACNA1I CALML3 CALML6 GNAI1 GNAI2 GNAI3 GNAO1 GNB1 GNB3 GNB4 GNB5 GNG11 GNG2 GNGT1 GNGT2 GRIA1 GRIA2 GRIN1 GUCY1A1 GUCY1A2 GUCY1B1 ITPR1 PLCB4 PRKACB PRKCG

Column: 41598_2019_40787_MOESM6_ESM.xlsx-F-Gene_Symbol
Caption: identified 7 pathways that were shared across both types of genome-wide analyses (Suppl. File **6A,B**)  Suppl. File 6
Genes (58): ADCY1 ADCY2 ADCY3 ADCY4 ADCY5 ADCY6 ADCY8 ADCY9 ADCYAP1R1 CACNA1C CACNA1D CACNA1H CACNA1I CALML5 CAMK2B CAMK2D CAMK2G GNAI1 GNAI2 GNAI3 GNAO1 GNAQ GNAS GNB2 GNG12 GNG5 GNG7 GNG8 GNGT2 GRIA1 GRIA2 GRIA4 GRIN1 GRIN2A GRIN2B GRIN2D GUCY1A1 ITPR1 ITPR3 KCNJ3 KCNJ6 MTNR1A NOS1 NOS1AP PER2 PLCB1 PLCB2 PLCB3 PLCB4 PRKACG PRKCA PRKCB PRKCG PRKG1 RPS6KA5 RYR1 RYR2 RYR3

Column: 41598_2019_40787_MOESM6_ESM.xlsx-G-Gene_Symbol
Caption: identified 7 pathways that were shared across both types of genome-wide analyses (Suppl. File **6A,B**)  Suppl. File 6
Genes (32): ADCY4 ADCY7 DLGAP1 GLS GLUL GNAI1 GNAI2 GNAI3 GNAO1 GNB1 GNB3 GNB4 GNB5 GNG11 GNG2 GNGT1 GNGT2 GRIA1 GRIA2 GRIK3 GRIK4 GRIN1 GRIN3A GRM3 ITPR1 PLCB4 PLD1 PLD2 PRKACB PRKCG SLC1A3 SLC1A7

Column: 41598_2019_40787_MOESM6_ESM.xlsx-H-Gene_Symbol
Caption: identified 7 pathways that were shared across both types of genome-wide analyses (Suppl. File **6A,B**)  Suppl. File 6
Genes (67): ADCY1 ADCY2 ADCY3 ADCY4 ADCY5 ADCY6 ADCY8 ADCY9 CACNA1A CACNA1C CACNA1D DLG4 DLGAP1 GLS GLUL GNAI1 GNAI2 GNAI3 GNAO1 GNAQ GNAS GNB2 GNG12 GNG5 GNG7 GNG8 GNGT2 GRIA1 GRIA2 GRIA4 GRIK1 GRIK2 GRIK4 GRIN1 GRIN2A GRIN2B GRIN2D GRM1 GRM3 GRM5 GRM7 GRM8 HOMER1 ITPR1 ITPR2 ITPR3 KCNJ3 PLA2G4C PLA2G4D PLCB1 PLCB2 PLCB3 PLCB4 PLD1 PPP3CA PPP3CC PRKACG PRKCA PRKCB PRKCG SHANK1 SHANK2 SLC17A7 SLC1A2 SLC1A3 SLC38A2 SLC38A3

Column: 41598_2019_40787_MOESM6_ESM.xlsx-I-Gene_Symbol
Caption: identified 7 pathways that were shared across both types of genome-wide analyses (Suppl. File **6A,B**)  Suppl. File 6
Genes (35): ADCY4 ADCY7 AKT3 AVPR1A CXCL8 CYTH2 CYTH3 DGKE DGKH DGKQ EGFR F2R FCER1A FCER1G FYN GAB2 GNA12 GRM3 INS KIT KITLG LPAR2 LPAR4 LPAR5 LPAR6 PDGFRB PIK3CG PIP5K1C PLCB4 PLCG2 PLD1 PLD2 PLPP1 RALB SHC1

Column: 41598_2019_40787_MOESM6_ESM.xlsx-J-Gene_Symbol
Caption: identified 7 pathways that were shared across both types of genome-wide analyses (Suppl. File **6A,B**)  Suppl. File 6
Genes (81): ADCY1 ADCY2 ADCY3 ADCY4 ADCY5 ADCY6 ADCY8 ADCY9 AGPAT3 AGPAT4 AGPAT5 AGTR1 AVP AVPR2 CXCL8 CXCR2 CYTH1 CYTH3 CYTH4 DGKB DGKD DGKE DGKG DGKH DGKI DGKQ DGKZ DNM2 DNM3 EGF EGFR GAB1 GAB2 GNA12 GNAS GRM1 GRM3 GRM5 GRM7 GRM8 INS INSR KIT KITLG KRAS LPAR1 MAP2K1 MAP2K2 MRAS MS4A2 MTOR PDGFA PDGFB PDGFC PDGFD PIK3R1 PIK3R2 PIK3R3 PIK3R5 PIP5K1A PIP5K1B PLA2G4C PLA2G4D PLCB1 PLCB2 PLCB3 PLCB4 PLCG2 PLD1 PLPP3 PRKCA PTK2B PTPN11 RAF1 RAPGEF3 RAPGEF4 RHEB RRAS2 SHC2 SHC4 SOS1

Column: 41598_2019_40787_MOESM6_ESM.xlsx-K-Gene_Symbol
Caption: identified 7 pathways that were shared across both types of genome-wide analyses (Suppl. File **6A,B**)  Suppl. File 6
Genes (63): AKT3 CASP8 CCNA1 CCNE2 COL1A1 COL1A2 COL4A1 COL4A2 COL6A1 COL6A2 COL6A3 COMP CREB5 DVL3 EGFR EIF2AK2 EIF4EBP1 FN1 FZD4 FZD6 HDAC1 HDAC8 HES5 HEY1 HEY2 HEYL HLA-F IFNA10 IFNA4 IKBKE ITGA10 ITGA4 ITGA6 ITGAV ITGB4 ITGB5 ITGB8 JAG1 LAMA4 LAMB1 LAMB3 LAMC1 LFNG MAML1 MAML2 MAML3 MFNG MX1 NFX1 NOTCH3 NOTCH4 PDGFRB PRKACB PTEN PTK2 RPS6KB1 SCRIB TCF7L1 TERT THBS4 TNC TP53 VWF
